Gene lists read by software from the paper's tables and supplementary files (Rummagene). Names were converted to human gene symbols, whatever the organism studied; row order is not kept.

Genes (10): ALAS1 CDKN1A HSP90AB1 IPO8 NONO PPIH PSMC4 RPL30 SDHA UBC
Column: v1.xml-Table_7-Reference_gene

Genes (7): ACTB B2M G6PD RPL13A RPLP0 RPS18 VEGFA
Column: v1.xml-Table_7-Unnamed_2

Genes (11): ACTB B2M GUSB HPRT1 HSP90AB1 PSMC4 RPL13A RPL30 SDHA UBC YWHAZ
Column: v1.xml-Table_7-Unnamed_3

Genes (14): ACTB GAPDH HPRT1 HSP90AB1 IPO8 IRF6 LDHA PPIA PSMC4 PUM1 RPL13A RPL30 RPLP0 SDHA
Column: v1.xml-Table_7-Unnamed_4

Genes (13): ALAS1 B2M GAPDH GUSB HMBS HSP90AB1 IPO8 LDHA PGK1 PPIH PSMC4 TBP UBC
Column: v1.xml-Table_7-Unnamed_5

Genes (13): ALAS1 B2M G6PD GUSB HMBS HSP90AB1 IPO8 PGK1 PUM1 RPL30 RPS18 SDHA YWHAZ
Column: v1.xml-Table_7-Unnamed_6

Genes (15): ACTB ALAS1 B2M GAPDH GUSB HPRT1 HSP90AB1 IPO8 PSMC4 RPL13A RPL30 RPS18 SDHA UBC YWHAZ
Column: v1.xml-Table_8-Reference_gene

Paper: PMC5985825
